Paper: PMC10809641 (part 2 of 5)
Source: Rummagene, which extracts columns of genes from supplementary tables. Genes are given as human symbols even where the study used another organism, and not in the table's order.

Column: DataSheet3.pdf-81-CLMP
Genes (44): CLN3 CLN5 CLN6 CLN8 CLNK CLNS1A CLOCK CLP1 CLPB CLPS CLPSL1 CLPSL2 CLPTM1 CLPTM1L CLPX CLRN1 CLRN2 CLRN3 CLSPN CLSTN1 CLSTN2 CLSTN3 CLTA CLTB CLTC CLTCL1 CLU CLUH CLUL1 CLVS1 CLVS2 CLYBL CMAS CMBL CMC1 CMC2 CMIP CMKLR1 CMPK1 CMPK2 CMSS1 CMTM1 CMTM2 IFT38

Column: DataSheet3.pdf-82-Unnamed_0
Genes (47): BLOC1S4 CMTM4 CMTM5 CMTM6 CMTM7 CMTM8 CMTR1 CMYA5 CNBD1 CNBD2 CNBP CNDP1 CNDP2 CNEP1R1 CNFN CNGA1 CNGA2 CNGA3 CNGA4 CNGB1 CNGB3 CNIH1 CNIH2 CNIH3 CNIH4 CNKSR2 CNKSR3 CNN1 CNN2 CNN3 CNNM1 CNNM2 CNNM3 CNNM4 CNOT1 CNOT10 CNOT11 CNOT2 CNOT3 CNOT4 CNOT6 CNOT6L CNOT7 CNOT8 CNP CNPY1 CNPY2

Column: DataSheet3.pdf-83-CNPY3
Genes (47): CCNP CNPY4 CNR1 CNR2 CNRIP1 CNST CNTD1 CNTF CNTFR CNTLN CNTN1 CNTN2 CNTN3 CNTN4 CNTN5 CNTN6 CNTNAP1 CNTNAP2 CNTNAP3 CNTNAP4 CNTNAP5 CNTRL CNTROB COA1 COA4 COA5 COA6 COA7 COASY COBL COBLL1 COCH COG1 COG2 COG3 COG4 COG5 COG6 COG7 COG8 COIL COL10A1 COL11A1 COL11A2 COL12A1 COL13A1 NELFB

Column: DataSheet3.pdf-84-COL14A1
Genes (44): CERT1 COL15A1 COL16A1 COL17A1 COL18A1 COL19A1 COL1A1 COL1A2 COL20A1 COL21A1 COL22A1 COL23A1 COL24A1 COL25A1 COL26A1 COL27A1 COL28A1 COL2A1 COL3A1 COL4A1 COL4A2 COL4A3 COL4A4 COL4A5 COL4A6 COL5A1 COL5A2 COL5A3 COL6A1 COL6A2 COL6A3 COL6A5 COL7A1 COL8A1 COL8A2 COL9A1 COL9A2 COL9A3 COLEC10 COLEC11 COLEC12 COLGALT1 COLGALT2 COLQ

Column: DataSheet3.pdf-85-COMMD1
Genes (48): COMMD10 COMMD2 COMMD3 COMMD4 COMMD5 COMMD6 COMMD7 COMMD8 COMMD9 COMP COMT COMTD1 COPA COPB1 COPB2 COPE COPG1 COPG2 COPS2 COPS3 COPS4 COPS5 COPS6 COPS7A COPS7B COPS8 COPZ1 COPZ2 COQ10A COQ10B COQ2 COQ3 COQ4 COQ5 COQ6 COQ7 COQ9 CORIN CORO1A CORO1B CORO1C CORO2A CORO2B CORO6 CORO7 CORO7-PAM16 CORT COTL1

Column: DataSheet3.pdf-86-COX10
Genes (46): COX11 COX15 COX16 COX17 COX19 COX20 COX5A COX5B COX6A1 COX6A2 COX6B1 COX6B2 COX6C COX7A1 COX7A2 COX7B COX7B2 COX7C COX8C CP CPA1 CPA2 CPA3 CPA4 CPA5 CPA6 CPAMD8 CPB1 CPB2 CPD CPE CPEB1 CPEB2 CPEB3 CPEB4 CPED1 CPLX1 CPLX2 CPLX3 CPLX4 CPM CPN1 CPN2 CPNE1 CPNE2 EMC8

Column: DataSheet3.pdf-87-CPNE4
Genes (47): CPNE5 CPNE6 CPNE7 CPNE8 CPNE9 CPO CPOX CPPED1 CPQ CPS1 CPSF1 CPSF2 CPSF4 CPSF4L CPSF6 CPSF7 CPT1A CPT1B CPT1C CPT2 CPVL CPXCR1 CPXM1 CPXM2 CPZ CR1 CR1L CR2 CRABP1 CRABP2 CRACR2A CRADD CRAMP1 CRAT CRB1 CRB2 CRB3 CRBN CRCP CRCT1 CREB1 CREB3 CREB3L1 CREB3L2 CREB3L3 CREB3L4 INTS11

Column: DataSheet3.pdf-88-CREB5
Genes (44): CREBBP CREBL2 CREBRF CREBZF CREG1 CREG2 CRELD1 CRELD2 CREM CRH CRHBP CRHR1 CRHR2 CRIM1 CRIP1 CRIP2 CRIP3 CRIPT CRISP1 CRISP2 CRISP3 CRISPLD1 CRISPLD2 CRK CRKL CRLF1 CRLF3 CRLS1 CRMP1 CRNKL1 CRNN CROCC CROT CRP CRTAC1 CRTAM CRTAP CRTC1 CRTC2 CRTC3 CRX CRY1 CRY2 CRYAA

Column: DataSheet3.pdf-89-CRYAB
Genes (42): CRYBA2 CRYBA4 CRYBB1 CRYBB2 CRYBG3 CRYGA CRYGC CRYGD CRYGN CRYGS CRYL1 CRYM CRYZ CRYZL1 CS CSAD CSAG1 CSDC2 CSDE1 CSE1L CSF1 CSF1R CSF2 CSF2RB CSF3 CSF3R CSGALNACT1 CSGALNACT2 CSH1 CSHL1 CSK CSMD1 CSMD2 CSMD3 CSN3 CSNK1A1 CSNK1A1L CSNK1D CSNK1E CSNK1G1 CSNK1G2 YBX3

Column: DataSheet3.pdf-90-Unnamed_0
Genes (39): CSNK2A1 CSNK2A2 CSNK2B CSPG4 CSPG5 CSPP1 CSRNP1 CSRNP2 CSRNP3 CSRP1 CSRP2 CSRP3 CST1 CST11 CST2 CST3 CST4 CST6 CST7 CST8 CST9 CST9L CSTA CSTF1 CSTF2 CSTF3 CSTL1 CT45A1 CT47B1 CT55 CT83 CTAGE1 CTBP1 CTBP2 CTBS CTC1 CTCF CTCFL MIA2

Column: DataSheet3.pdf-91-Unnamed_0
Genes (45): CCN2 CTDNEP1 CTDP1 CTDSP1 CTDSP2 CTDSPL CTDSPL2 CTH CTHRC1 CTIF CTLA4 CTNNA1 CTNNA2 CTNNA3 CTNNAL1 CTNNB1 CTNNBIP1 CTNNBL1 CTNND1 CTNND2 CTNS CTPS1 CTPS2 CTR9 CTRB1 CTRB2 CTRC CTSA CTSB CTSC CTSD CTSE CTSF CTSG CTSH CTSK CTSO CTSS CTSZ CTTN CTTNBP2 CTTNBP2NL CTU1 CTU2 CTXN1

Column: DataSheet3.pdf-92-CTXN2
Genes (47): BCLAF3 CELF1 CELF2 CFAP47 CTXN3 CUBN CUEDC1 CUEDC2 CUL1 CUL2 CUL3 CUL4A CUL4B CUL5 CUL7 CUL9 CUTA CUTC CUX1 CUX2 CUZD1 CWC27 CWF19L1 CWF19L2 CWH43 CX3CL1 CX3CR1 CXADR CXCL1 CXCL10 CXCL11 CXCL12 CXCL13 CXCL14 CXCL2 CXCL3 CXCL9 CXCR1 CXCR2 CXCR4 CXCR5 CXCR6 H2AP PBDC1 SLITRK2 TASL TXLNG

Column: DataSheet3.pdf-93-CXorf36
Genes (44): CT55 CT83 CXXC1 CXXC5 CXorf38 CXorf58 CXorf65 CYB561 CYB561A3 CYB561D1 CYB561D2 CYB5A CYB5B CYB5D2 CYB5R1 CYB5R2 CYB5R3 CYB5R4 CYB5R5 CYBA CYBRD1 CYC1 CYFIP1 CYFIP2 CYGB CYLC2 CYLD CYP11A1 CYP11B1 CYP11B2 CYP17A1 CYP19A1 CYP1A1 CYP1A2 CYP1B1 CYP20A1 CYP21A2 DNAAF6 EOLA2 EZHIP FAM199X RADX STEEP1 ZFTRAF1

Column: DataSheet3.pdf-94-CYP24A1
Genes (45): CCN1 CYP26A1 CYP26B1 CYP26C1 CYP27A1 CYP27B1 CYP27C1 CYP2A13 CYP2A7 CYP2B6 CYP2C18 CYP2C19 CYP2C8 CYP2C9 CYP2D6 CYP2D7 CYP2E1 CYP2F1 CYP2J2 CYP2R1 CYP2S1 CYP2U1 CYP2W1 CYP39A1 CYP3A4 CYP3A43 CYP3A5 CYP3A7 CYP3A7-CYP3A51P CYP46A1 CYP4A22 CYP4B1 CYP4F11 CYP4F12 CYP4F2 CYP4F22 CYP4F3 CYP4F8 CYP4V2 CYP4X1 CYP4Z1 CYP51A1 CYP7A1 CYP7B1 CYP8B1

Column: DataSheet3.pdf-95-CYS1
Genes (45): ACKR1 CYSLTR1 CYSLTR2 CYSRT1 CYSTM1 CYTH1 CYTH2 CYTH3 CYTH4 CYTIP CYTL1 CYYR1 D2HGDH DAAM1 DAAM2 DAB1 DAB2 DAB2IP DACH1 DACH2 DACT1 DACT2 DACT3 DAD1 DAG1 DAGLA DAGLB DALRD3 DAND5 DAO DAOA DAP DAP3 DAPK1 DAPK2 DAPK3 DAPL1 DAPP1 DARS1 DAW1 DAXX DAZAP1 NSG1 SPECC1 SPECC1L

Column: DataSheet3.pdf-96-DAZAP2
Genes (47): DAZL DBF4 DBF4B DBH DBI DBN1 DBNDD1 DBNDD2 DBNL DBP DBR1 DBT DBX1 DBX2 DCAF10 DCAF11 DCAF12 DCAF12L1 DCAF12L2 DCAF13 DCAF15 DCAF17 DCAF4 DCAF4L1 DCAF4L2 DCAF5 DCAF6 DCAF7 DCAF8 DCAF8L1 DCAF8L2 DCAKD DCANP1 DCBLD1 DCBLD2 DCC DCD DCDC1 DCDC2 DCDC2B DCDC2C DCHS1 DCHS2 DCK DCLK1 DCLK2 ECI1

Column: DataSheet3.pdf-97-DCLK3
Genes (47): DCLRE1A DCLRE1B DCLRE1C DCN DCP1A DCP1B DCP2 DCPS DCST1 DCSTAMP DCT DCTD DCTN1 DCTN2 DCTN3 DCTN4 DCTN5 DCTPP1 DCUN1D1 DCUN1D2 DCUN1D3 DCUN1D4 DCUN1D5 DCXR DDA1 DDAH1 DDAH2 DDB1 DDB2 DDC DDHD1 DDHD2 DDI1 DDI2 DDIT3 DDIT4L DDN DDO DDOST DDR1 DDR2 DDRGK1 DDTL DDX1 DDX10 DDX11 DDX17

Column: DataSheet3.pdf-98-DDX18
Genes (47): DDX19A DDX19B DDX20 DDX21 DDX23 DDX24 DDX25 DDX27 DDX28 DDX31 DDX39A DDX39B DDX3X DDX4 DDX41 DDX42 DDX43 DDX46 DDX47 DDX49 DDX5 DDX50 DDX51 DDX52 DDX54 DDX56 DDX59 DDX6 DDX60 DDX60L DEAF1 DECR1 DECR2 DEDD DEDD2 DEF6 DEF8 DEFA1 DEFA4 DEFA5 DEFB104A DEFB104B DEFB107A DEFB108B DEFB113 INTS6L RIGI

Column: DataSheet3.pdf-99-DEFB115
Genes (45): DEFB118 DEFB119 DEFB121 DEFB123 DEFB124 DEFB126 DEFB127 DEFB128 DEFB129 DEFB131A DEFB132 DEFB134 DEFB135 DEFB136 DEGS1 DEGS2 DEK DENND1A DENND1B DENND1C DENND2A DENND2C DENND2D DENND3 DENND4A DENND4B DENND4C DENND5A DENND5B DENND6B DENR DEPDC1 DEPDC1B DEPDC4 DEPDC5 DEPDC7 DEPTOR DERA DERL1 DERL2 DERL3 DES DESI1 DESI2 EXO5

Column: DataSheet3.pdf-100-DET1
Genes (45): DEXI DFFB DGAT1 DGAT2 DGAT2L6 DGCR2 DGCR6 DGCR6L DGCR8 DGKA DGKB DGKD DGKE DGKG DGKH DGKI DGKK DGKQ DGKZ DGUOK DHCR24 DHCR7 DHDDS DHDH DHFR DHFR2 DHH DHODH DHRS1 DHRS11 DHRS12 DHRS13 DHRS2 DHRS3 DHRS4 DHRS4L2 DHRS7 DHRS7B DHRS7C DHRS9 ESS2 GSDME HOGA1 PJVK WHRN

Column: DataSheet3.pdf-101-DHTKD1
Genes (40): DHX15 DHX16 DHX29 DHX30 DHX32 DHX33 DHX34 DHX35 DHX36 DHX37 DHX38 DHX40 DHX57 DHX58 DHX8 DHX9 DIABLO DIAPH1 DIAPH2 DIAPH3 DICER1 DIDO1 DIMT1 DIO1 DIO2 DIO3 DIP2A DIP2B DIP2C DIRAS1 DIRAS2 DIRAS3 DIS3L DIS3L2 DISC1 DISP1 DISP2 DIXDC1 SLC49A4 UTP25

Column: DataSheet3.pdf-102-DKC1
Genes (29): DKK1 DKK2 DKK3 DKK4 DKKL1 DLAT DLC1 DLD DLEC1 DLEU7 DLG1 DLG2 DLG3 DLG4 DLG5 DLGAP1 DLGAP2 DLGAP3 DLGAP4 DLGAP5 DLK1 DLK2 DLL1 DLL3 DLL4 DLST DLX1 DLX2 NCR3LG1

Column: DataSheet3.pdf-103-DLX3
Genes (46): DLX4 DLX5 DLX6 DMAP1 DMBT1 DMBX1 DMC1 DMD DMGDH DMKN DMP1 DMPK DMRT1 DMRT2 DMRT3 DMRTA1 DMRTA2 DMRTB1 DMRTC2 DMTF1 DMTN DMWD DMXL1 DMXL2 DNA2 DNAAF1 DNAAF3 DNAAF5 DNAH1 DNAH10 DNAH11 DNAH12 DNAH14 DNAH17 DNAH2 DNAH3 DNAH5 DNAH6 DNAH7 DNAH8 DNAH9 DNAI1 DNAI2 DNAJA1 DNAJA2 DNAJA3

Column: DataSheet3.pdf-104-DNAJA4
Genes (46): DNAJB1 DNAJB11 DNAJB12 DNAJB13 DNAJB14 DNAJB2 DNAJB5 DNAJB6 DNAJB8 DNAJC1 DNAJC10 DNAJC11 DNAJC12 DNAJC13 DNAJC14 DNAJC15 DNAJC16 DNAJC17 DNAJC18 DNAJC19 DNAJC2 DNAJC21 DNAJC22 DNAJC24 DNAJC28 DNAJC3 DNAJC30 DNAJC4 DNAJC5 DNAJC5B DNAJC5G DNAJC6 DNAJC7 DNAJC8 DNAJC9 DNAL1 DNAL4 DNALI1 DNASE1 DNASE1L1 DNASE1L2 DNASE1L3 DNASE2 DNASE2B DND1 DNER

Column: DataSheet3.pdf-105-DNHD1
Genes (46): DNM1 DNM1L DNM2 DNM3 DNMBP DNMT1 DNMT3A DNMT3B DNMT3L DNPEP DNPH1 DNTT DNTTIP1 DNTTIP2 DOC2A DOC2B DOCK1 DOCK10 DOCK11 DOCK2 DOCK3 DOCK4 DOCK5 DOCK6 DOCK7 DOCK8 DOCK9 DOHH DOK1 DOK2 DOK3 DOK4 DOK5 DOK6 DOK7 DOLK DOLPP1 DONSON DOP1A DOP1B DOT1L DPAGT1 DPCD DPEP1 DPEP2 MUCL3

Column: DataSheet3.pdf-106-DPEP3
Genes (40): DPF1 DPF2 DPF3 DPH1 DPH2 DPH5 DPH6 DPH7 DPM1 DPM2 DPM3 DPP10 DPP3 DPP4 DPP6 DPP7 DPP8 DPP9 DPPA2 DPPA3 DPPA4 DPPA5 DPRX DPT DPY19L1 DPY19L2 DPY19L3 DPY30 DPYD DPYS DPYSL2 DPYSL3 DPYSL4 DPYSL5 DQX1 DR1 DRAM1 DRAM2 DRAP1 DRAXIN

Column: DataSheet3.pdf-107-DRC1
Genes (41): CTDNEP1 DRC7 DRD1 DRD2 DRD3 DRD4 DRD5 DRG1 DRG2 DRGX DROSHA DSC2 DSC3 DSCAM DSCAML1 DSCC1 DSE DSEL DSG1 DSG2 DSG4 DSN1 DSP DSPP DST DSTN DSTYK DTD1 DTHD1 DTL DTNA DTNB DTNBP1 DTWD1 DTWD2 DTX1 DTX3 DTX4 DTYMK RIPPLY3 VPS26C

Column: DataSheet3.pdf-108-DUOX1
Genes (43): DUOX2 DUOXA1 DUOXA2 DUS1L DUS2 DUS3L DUS4L DUSP1 DUSP10 DUSP11 DUSP12 DUSP14 DUSP15 DUSP16 DUSP18 DUSP19 DUSP2 DUSP21 DUSP22 DUSP23 DUSP26 DUSP28 DUSP29 DUSP3 DUSP4 DUSP5 DUSP6 DUSP7 DUSP8 DUSP9 DUT DUXA DVL1 DVL2 DVL3 DYDC1 DYDC2 DYM DYNAP DYNC1H1 DYNC1I1 DYNC1I2 DYNC1LI1

Column: DataSheet3.pdf-109-DYNC1LI2
Genes (47): DNAAF4 DYNC2H1 DYNC2LI1 DYNLL1 DYNLL2 DYNLRB1 DYNLRB2 DYNLT1 DYNLT3 DYRK1A DYRK1B DYRK2 DYRK3 DYRK4 DYSF DYTN DZANK1 DZIP1 DZIP1L DZIP3 E2F1 E2F2 E2F3 E2F4 E2F5 E2F6 E2F7 E2F8 E4F1 EAF1 EAPP EARS2 EBAG9 EBF1 EBF2 EBF3 EBF4 EBI3 EBLN1 EBNA1BP2 EBPL ECD ECE1 ECE2 ECEL1 ECH1 PPP1R27

Column: DataSheet3.pdf-110-ECHDC1
Genes (44): DRC8 ECHDC2 ECHDC3 ECHS1 ECI1 ECI2 ECM1 ECSIT ECT2 ECT2L EDA EDA2R EDAR EDARADD EDC3 EDC4 EDDM3A EDEM1 EDEM2 EDEM3 EDF1 EDIL3 EDN1 EDN3 EDNRA EDNRB EDRF1 EEA1 EED EEF1A1 EEF1A2 EEF1B2 EEF1D EEF1G EEF2 EEF2K EEFSEC EEPD1 EFCAB10 EFCAB11 EFCAB12 EFCAB13 EFCAB14 EFCAB3

Column: DataSheet3.pdf-111-EFCAB4A
Genes (42): CRACR2A EFCAB5 EFCAB6 EFCAB8 EFCAB9 EFCC1 EFEMP1 EFEMP2 EFHB EFHC1 EFHC2 EFHD1 EFHD2 EFNA1 EFNA2 EFNA3 EFNA4 EFNA5 EFNB1 EFNB2 EFNB3 EFR3A EFR3B EFS EFTUD2 EGF EGFL6 EGFL7 EGFL8 EGFLAM EGFR EGLN1 EGLN2 EGLN3 EGR1 EGR2 EGR3 EGR4 EHBP1 EHBP1L1 MICU2 MICU3

Column: DataSheet3.pdf-112-EHD1
Genes (43): AGO1 AGO2 AGO3 AGO4 EHD2 EHD3 EHD4 EHF EHHADH EHMT1 EHMT2 EI24 EID1 EID2 EID2B EIF1 EIF1AD EIF1AX EIF1AY EIF1B EIF2A EIF2AK1 EIF2AK2 EIF2AK3 EIF2AK4 EIF2B1 EIF2B2 EIF2B3 EIF2B4 EIF2B5 EIF2D EIF2S1 EIF2S2 EIF2S3 EIF3A EIF3B EIF3D EIF3E EIF3F EIF3G EIF3H EIF3I EIF3J

Column: DataSheet3.pdf-113-EIF3L
Genes (47): EIF3M EIF4A1 EIF4A2 EIF4A3 EIF4B EIF4E EIF4E1B EIF4E2 EIF4E3 EIF4EBP1 EIF4EBP2 EIF4EBP3 EIF4ENIF1 EIF4G1 EIF4G2 EIF4G3 EIF4H EIF5 EIF5A EIF5A2 EIF5B EIF6 ELAC1 ELAC2 ELANE ELAVL1 ELAVL2 ELAVL3 ELAVL4 ELF1 ELF2 ELF3 ELF4 ELF5 ELFN1 ELFN2 ELK1 ELK3 ELK4 ELL ELL2 ELL3 ELMO1 ELMO2 ELMO3 ELMOD1 ELMOD2

Column: DataSheet3.pdf-114-ELMOD3
Genes (46): ADGRE1 ADGRE2 ADGRE3 ADGRL4 COL26A1 ELN ELOF1 ELOVL1 ELOVL2 ELOVL3 ELOVL4 ELOVL5 ELOVL6 ELOVL7 ELP2 ELP3 ELP4 ELP6 ELSPBP1 EMB EMC1 EMC10 EMC2 EMC3 EMC4 EMC7 EMC9 EMCN EME1 EME2 EMG1 EMID1 EMILIN1 EMILIN2 EMILIN3 EML1 EML2 EML3 EML4 EML5 EML6 EMP1 EMP2 EMP3 EMX1 MIDEAS

Column: DataSheet3.pdf-115-EMX2
Genes (45): EN1 EN2 ENAH ENAM ENC1 ENDOD1 ENDOG ENDOU ENDOV ENG ENGASE ENKD1 ENKUR ENO1 ENO2 ENO3 ENO4 ENOPH1 ENOSF1 ENOX1 ENOX2 ENPEP ENPP1 ENPP2 ENPP3 ENPP4 ENPP5 ENPP6 ENPP7 ENSA ENTHD1 ENTPD1 ENTPD2 ENTPD3 ENTPD4 ENTPD5 ENTPD6 ENTPD7 ENTPD8 ENY2 EOGT EOMES EP300 EP400 TEPSIN

Column: DataSheet3.pdf-116-EPAS1
Genes (47): DMTN EPB41 EPB41L1 EPB41L2 EPB41L3 EPB41L4A EPB41L4B EPB41L5 EPB42 EPC1 EPC2 EPCAM EPDR1 EPG5 EPGN EPHA1 EPHA10 EPHA2 EPHA3 EPHA4 EPHA5 EPHA6 EPHA7 EPHA8 EPHB1 EPHB2 EPHB3 EPHB4 EPHB6 EPHX1 EPHX2 EPHX3 EPHX4 EPM2A EPM2AIP1 EPN1 EPN2 EPN3 EPO EPOR EPPK1 EPRS1 EPS15 EPS15L1 EPS8 EPS8L1 EPS8L2

Column: DataSheet3.pdf-117-EPSTI1
Genes (46): DLGAP2 EPX EPYC EQTN ERAL1 ERAP1 ERAP2 ERAS ERBB2 ERBB3 ERBB4 ERBIN ERC1 ERC2 ERCC1 ERCC2 ERCC3 ERCC4 ERCC5 ERCC6 ERCC6L ERCC6L2 ERCC8 EREG ERF ERG ERGIC1 ERGIC2 ERGIC3 ERH ERI1 ERI2 ERI3 ERICH1 ERICH2 ERICH3 ERICH4 ERICH5 ERICH6 ERICH6B ERLIN1 ERMAP ERMARD ERMN ERMP1 SELENOI

Column: DataSheet3.pdf-118-ERN1
Genes (47): ERN2 ERO1A ERO1B ERP27 ERP29 ERP44 ERRFI1 ERV3-1 ERVFRD-1 ERVH48-1 ERVMER34-1 ERVV-1 ESAM ESCO1 ESCO2 ESD ESF1 ESM1 ESPL1 ESPN ESPNL ESR1 ESR2 ESRP1 ESRP2 ESRRA ESRRB ESRRG ESX1 ESYT1 ESYT2 ESYT3 ETF1 ETFA ETFB ETFDH ETHE1 ETNK1 ETNK2 ETNPPL ETS1 ETS2 ETV1 ETV2 ETV3 ETV3L ETV4

Column: DataSheet3.pdf-119-ETV5
Genes (45): ETV6 ETV7 EVA1A EVA1C EVC EVC2 EVI2A EVI2B EVI5 EVI5L EVL EVPL EVPLL EVX1 EVX2 EWSR1 EXD1 EXD2 EXD3 EXO1 EXOC1 EXOC2 EXOC3 EXOC3L1 EXOC3L2 EXOC3L4 EXOC4 EXOC5 EXOC6 EXOC6B EXOC7 EXOC8 EXOG EXOSC1 EXOSC10 EXOSC2 EXOSC3 EXOSC4 EXOSC5 EXOSC6 EXOSC7 EXOSC9 EXPH5 EXT1 EXT2

Column: DataSheet3.pdf-120-EXTL1
Genes (45): EXTL2 EXTL3 EYA1 EYA2 EYA3 EYA4 EYS EZH1 EZH2 EZR F10 F11 F11R F12 F13A1 F13B F2 F2R F2RL1 F2RL2 F2RL3 F3 F5 F7 F8 F9 FA2H FAAH FAAH2 FAAP100 FAAP20 FAAP24 FABP1 FABP2 FABP4 FABP5 FABP6 FADD FADS1 FADS2 FADS3 FADS6 FAF1 FAF2 FAH

Column: DataSheet3.pdf-121-FAHD1
Genes (48): ABHD17A ABHD17C AMER1 AMER2 AMER3 EEF1AKMT3 EEIG1 EEIG2 FAHD2A FAHD2B FAIM FAIM2 FAM107A FAM107B FAM110A FAM110B FAM110C FAM110D FAM111A FAM111B FAM114A1 FAM117A FAM120A FAM120AOS FAM120B FAM120C FAM124A FCMR OTULIN OTULINL PABIR1 PABIR2 PABIR3 PCED1A PCED1B PHETA1 PHETA2 RFLNA RFLNB SIRAL1 SIRAL2 ST13 TCAF1 TCAF2 UBALD1 UBALD2 VCF1 VCF2

Column: DataSheet3.pdf-122-FAM124B
Genes (41): ALKAL1 ALKAL2 C1QTNF12 EDDM3A EDDM3B EMC9 ERFE FAM131A FAM131B FAM131C FAM133A FAM133B FAM135A FAM135B FAM13A FAM13B FAM13C FAM149A FAM149B1 FAM151B FAM153A FAM156A FHIP1A HYCC1 HYCC2 MVB12A MVB12B MZT2A NALF1 NIBAN1 NIBAN2 NIBAN3 RETREG1 RETREG2 RETREG3 RTL8A RTL8B SAXO1 SHISAL2A SHISAL2B TIMCC

Column: DataSheet3.pdf-123-FAM160A2
Genes (44): ABRAXAS1 ABRAXAS2 ANTKMT ARB2A ATPSCKMT CFAP144 CIMIP2A CIMIP2B EVA1A EVA1B FAM161A FAM161B FAM162A FAM162B FAM163A FAM163B FAM167A FAM167B FAM168A FAM168B FAM169A FAM170B FAM171A1 FAM171A2 FAM171B FAM174A FAM174B FAM177A1 FAM177B FAM178B FAM180A FAM180B FAM181A FAM181B FAM184A FAM184B FHIP2A FHIP2B SLF2 SMIM11 TOGARAM1 TOGARAM2 ZC2HC1A ZC2HC1C

Column: DataSheet3.pdf-124-FAM185A
Genes (46): ATOSA CCSER1 CCSER2 ENTREP1 ENTREP2 ENTREP3 ERICH6 ERICH6B FAM186B FAM187B FAM193A FAM193B FAM199X FAM209B FAM20A FAM20B FAM20C FAM216A FAM216B FAM217A FAM217B FAM219A GASK1A GASK1B INKA2 INSYN2A INSYN2B MCRIP1 MCRIP2 MIMS1 MIMS2 MINDY3 MINDY4 PRXL2A PSME3IP1 SLX9 TAFA1 TAFA2 TAFA3 TAFA4 TAFA5 TASOR TVP23A TVP23B ZBED11 ZBED8L

Column: DataSheet3.pdf-125-FAM219B
Genes (40): CALHM4 CALHM5 COX20 DENND10 FAM220A FAM221A FAM221B FAM222A FAM222B FAM227A FAM227B FAM228A FAM228B FAM229B FAM24A FAM24B FAM25A FAM25G FAM32A FAM3A FAM3B FAM3C FAM3D FAM43A FAM43B FAM47A FAM47B FAM47C FAM47E FAM47E-STBD1 PIEZO1 PIEZO2 STRIP1 STRIP2 SUPT20HL2 TENT5A TENT5B TENT5C WASHC2A WASHC2C

Column: DataSheet3.pdf-126-FAM49A
Genes (44): BRINP2 CCNQ CYRIB DIPK1A DIPK1B DIPK1C FAM50A FAM50B FAM53A FAM53B FAM53C FAM76A FAM76B FAM78A GAREM1 GAREM2 GARIN1A GARIN1B GARIN2 GARIN3 GARIN5A GARIN5B GARIN6 MIGA1 MIGA2 MINDY1 MINDY2 MTFR1L MTFR2 NXPE2 NXPE3 PIMREG RIPOR1 RIPOR2 RIPOR3 RUMY1 RUMY2 RUMY4 SINHCAF SPATA31A3 SPATA31C1 TLCD3A TLCD3B TMEM255A

Column: DataSheet3.pdf-127-FAM78B
Genes (38): CIAO2B CIBAR1 CIBAR2 FAM81A FAM81B FAM86B2 FAM89A FAM89B FAM8A1 FAM90A14 FAM90A7 FAM90A8 FAM9A FAM9B FAM9C FAN1 FANCA FANCB FANCC FANCD2 FANCD2OS IQANK1 LRATD1 LRATD2 RMDN1 RMDN2 RMDN3 SACK1A SACK1B SACK1C SACK1D SACK1E SACK1F SACK1G SACK1H TSLIG3A TSLIG3B TSLIG3C

Column: DataSheet3.pdf-128-FANCE
Genes (48): FANCF FANCG FANCI FANCL FANCM FANK1 FAP FAR1 FAR2 FARP1 FARP2 FARS2 FARSA FARSB FAS FASLG FASN FASTK FASTKD1 FASTKD2 FASTKD5 FAT1 FAT2 FAT3 FAT4 FATE1 FAXC FAXDC2 FBF1 FBL FBLIM1 FBLL1 FBLN1 FBLN2 FBLN5 FBLN7 FBN1 FBN2 FBN3 FBP1 FBP2 FBRS FBRSL1 FBXL12 FBXL13 FBXL14 FBXL15 FBXL16

Column: DataSheet3.pdf-129-FBXL17
Genes (46): FBH1 FBXL18 FBXL19 FBXL2 FBXL20 FBXL22 FBXL3 FBXL4 FBXL5 FBXL6 FBXL7 FBXL8 FBXO10 FBXO11 FBXO15 FBXO16 FBXO17 FBXO2 FBXO21 FBXO22 FBXO24 FBXO25 FBXO27 FBXO28 FBXO3 FBXO30 FBXO31 FBXO32 FBXO33 FBXO34 FBXO36 FBXO38 FBXO39 FBXO4 FBXO40 FBXO41 FBXO42 FBXO43 FBXO44 FBXO46 FBXO5 FBXO6 FBXO7 FBXO8 FBXO9 FBXW10

Column: DataSheet3.pdf-130-FBXW11
Genes (47): FBXW12 FBXW2 FBXW4 FBXW5 FBXW7 FBXW8 FBXW9 FCAMR FCAR FCER1A FCER1G FCER2 FCF1 FCGBP FCGR2A FCGR2B FCGR2C FCGR3A FCGRT FCHO1 FCHO2 FCHSD1 FCHSD2 FCMR FCN1 FCN2 FCN3 FCRL1 FCRL3 FCRL4 FCRL5 FCRL6 FCRLA FCRLB FDFT1 FDPS FDX1 FDX2 FDXACB1 FDXR FECH FEM1A FEM1B FEM1C FEN1 FER FER1L5

Column: DataSheet3.pdf-131-FER1L6
Genes (44): FERD3L FERMT1 FERMT2 FERMT3 FES FEV FEZ1 FEZ2 FEZF1 FEZF2 FFAR1 FFAR2 FFAR3 FFAR4 FGA FGB FGD1 FGD2 FGD3 FGD4 FGD5 FGD6 FGF1 FGF10 FGF11 FGF12 FGF13 FGF14 FGF17 FGF18 FGF19 FGF2 FGF20 FGF21 FGF22 FGF3 FGF4 FGF5 FGF6 FGF7 FGF8 FGF9 FGFBP1 FGFBP2

Column: DataSheet3.pdf-132-FGFBP3
Genes (47): CEP43 FGFR1 FGFR2 FGFR3 FGFR4 FGFRL1 FGG FGGY FGL1 FGR FH FHAD1 FHDC1 FHIT FHL1 FHL2 FHL3 FHL5 FHOD1 FHOD3 FIBCD1 FIBIN FICD FIG4 FIGLA FIGN FIGNL1 FIGNL2 FILIP1 FILIP1L FIP1L1 FIS1 FITM1 FITM2 FIZ1 FKBP10 FKBP11 FKBP14 FKBP15 FKBP1A FKBP1B FKBP2 FKBP4 FKBP5 FKBP6 FKBP7 VEGFD

Column: DataSheet3.pdf-135-FLVCR1-AS1
Genes (46): CEP20 FLVCR2 FLYWCH1 FLYWCH2 FMN1 FMN2 FMNL1 FMNL2 FMNL3 FMO1 FMO2 FMO3 FMO4 FMOD FMR1 FN1 FN3K FN3KRP FNBP1 FNBP1L FNBP4 FNDC1 FNDC3A FNDC3B FNDC4 FNDC5 FNDC7 FNDC8 FNDC9 FNIP1 FNIP2 FNTA FNTB FOCAD FOLH1 FOLR1 FOLR2 FOLR3 FOS FOSB FOSL1 FOSL2 FOXA1 FOXA2 FOXA3 IZUMO1R

Column: DataSheet3.pdf-136-FOXB1
Genes (46): FOXB2 FOXC1 FOXC2 FOXD1 FOXD2 FOXD3 FOXD4 FOXD4L1 FOXD4L3 FOXE1 FOXE3 FOXF1 FOXF2 FOXG1 FOXH1 FOXI1 FOXI3 FOXJ1 FOXJ2 FOXJ3 FOXK1 FOXK2 FOXL1 FOXL2 FOXM1 FOXN1 FOXN2 FOXN3 FOXN4 FOXO1 FOXO3 FOXO4 FOXP1 FOXP2 FOXP3 FOXP4 FOXR1 FOXR2 FOXRED1 FOXRED2 FOXS1 FPGS FPGT-TNNI3K FPR1 FPR2 FPR3

Column: DataSheet3.pdf-137-FRA10AC1
Genes (45): FRAS1 FRAT1 FRAT2 FREM1 FREM2 FREM3 FRG1 FRK FRMD1 FRMD3 FRMD4A FRMD4B FRMD5 FRMD6 FRMD7 FRMD8 FRMPD1 FRMPD2 FRMPD3 FRMPD4 FRRS1 FRRS1L FRS2 FRS3 FRY FRYL FRZB FSBP FSCB FSCN1 FSCN2 FSCN3 FSD1 FSD1L FSD2 FSHB FSHR FSIP1 FSIP2 FSTL1 FSTL3 FSTL4 FSTL5 FTCD NCS1

Column: DataSheet3.pdf-138-FTCDNL1
Genes (46): CMTR1 CMTR2 FCSK FTH1 FTHL17 FTL FTO FTSJ1 FTSJ3 FUBP1 FUBP3 FUCA1 FUNDC1 FUNDC2 FUOM FURIN FUS FUT1 FUT2 FUT3 FUT4 FUT5 FUT6 FUT8 FUT9 FUZ FXN FXR1 FXR2 FXYD1 FXYD2 FXYD3 FXYD4 FXYD5 FXYD6 FXYD6-FXYD2 FXYD7 FYB1 FYCO1 FYN FYTTD1 FZD1 MRM2 POFUT3 POFUT4 TIMM10B

Column: DataSheet3.pdf-139-FZD10
Genes (46): FZD2 FZD3 FZD4 FZD5 FZD6 FZD7 FZD8 FZD9 FZR1 G0S2 G2E3 G3BP1 G3BP2 G6PC1 G6PC2 G6PC3 GAA GAB1 GAB2 GAB3 GABARAP GABARAPL1 GABARAPL2 GABBR1 GABBR2 GABPB1 GABPB2 GABRA1 GABRA2 GABRA3 GABRA4 GABRA5 GABRA6 GABRB1 GABRB2 GABRB3 GABRD GABRE GABRG2 GABRG3 GABRP GABRQ GABRR1 GABRR2 GABRR3 GAD1

Column: DataSheet3.pdf-140-GAD2
Genes (46): GADD45A GADD45B GADD45G GADD45GIP1 GADL1 GAGE1 GAGE10 GAGE2A GAK GAL GAL3ST1 GAL3ST2 GAL3ST3 GALC GALE GALK1 GALK2 GALM GALNS GALNT1 GALNT10 GALNT11 GALNT12 GALNT13 GALNT14 GALNT15 GALNT16 GALNT18 GALNT2 GALNT5 GALNT6 GALNT7 GALNT8 GALNT9 GALNTL5 GALNTL6 GALP GALR1 GALR2 GALR3 GALT GAMT GAN GANAB GANC GAP43

Column: DataSheet3.pdf-141-GAPDH
Genes (40): CASTOR1 CASTOR2 DRC4 GAPDHS GAPT GAPVD1 GAR1 GAREM1 GAREM2 GARNL3 GART GAS1 GAS2 GAS2L1 GAS2L2 GAS2L3 GAS7 GAST GATA1 GATA2 GATA3 GATA4 GATA5 GATA6 GATAD1 GATAD2A GATAD2B GATB GATC GBA1 GBA2 GBA3 GBE1 GBF1 GBGT1 GBP1 GBP2 GBP3 GBP4 NIPSNAP2

Column: DataSheet3.pdf-142-GBP5
Genes (46): GBP6 GBP7 GBX1 GBX2 GC GCA GCAT GCC1 GCC2 GCDH GCFC2 GCH1 GCHFR GCK GCKR GCLC GCLM GCM1 GCM2 GCN1 GCNT1 GCNT2 GCNT3 GCNT7 GCOM1 GCSAM GCSAML GCSH GDA GDAP1 GDAP1L1 GDAP2 GDE1 GDF1 GDF10 GDF11 GDF15 GDF2 GDF5 GDF6 GDF7 GDF9 GDI1 GDI2 GDNF GDPD1

Column: DataSheet3.pdf-143-GDPD2
Genes (47): ARHGEF25 GDPD3 GDPD4 GDPD5 GEM GEMIN4 GEMIN5 GEMIN6 GEMIN7 GEMIN8 GEN1 GFAP GFER GFI1 GFI1B GFM1 GFM2 GFOD1 GFOD2 GFPT1 GFPT2 GFRA1 GFRA2 GFRA3 GFRA4 GFRAL GFY GGA1 GGA2 GGA3 GGACT GGCT GGCX GGH GGN GGNBP2 GGT1 GGT5 GGT6 GGT7 GGTA1 GGTLC2 GH1 GH2 GHDC GHITM GHR

Column: DataSheet3.pdf-144-GHRHR
Genes (47): GHSR GID4 GIGYF1 GIGYF2 GIMAP1 GIMAP2 GIMAP4 GIMAP6 GIMAP7 GIMAP8 GIMD1 GINM1 GINS1 GINS2 GINS3 GINS4 GIP GIPC1 GIPC2 GIPC3 GIPR GIT1 GIT2 GJA1 GJA10 GJA3 GJA4 GJA5 GJA8 GJB1 GJB2 GJB3 GJB6 GJB7 GJC1 GJC2 GJC3 GJD2 GJD3 GJD4 GK GK2 GK5 GKN1 GLA GLB1 SLX1A

Column: DataSheet3.pdf-145-GLB1L
Genes (46): BICRA COLGALT1 COLGALT2 CPTP GLB1L2 GLB1L3 GLCCI1 GLCE GLDC GLDN GLE1 GLG1 GLI1 GLI2 GLI3 GLI4 GLIPR1 GLIPR1L2 GLIPR2 GLIS1 GLIS2 GLIS3 GLMN GLMP GLO1 GLOD4 GLOD5 GLP1R GLP2R GLRA1 GLRA2 GLRA3 GLRB GLRX GLRX2 GLRX3 GLRX5 GLS GLS2 GLT1D1 GLT8D1 GLUD1 GLUD2 GLUL GLYAT NOP53

Column: DataSheet3.pdf-146-GLYATL1
Genes (46): GLYATL2 GLYCTK GLYR1 GM2A GMCL1 GMCL2 GMDS GMEB1 GMEB2 GMFB GMFG GMIP GML GMNC GMNN GMPPA GMPPB GMPR GMPR2 GMPS GNA11 GNA12 GNA13 GNA14 GNA15 GNAI1 GNAI2 GNAI3 GNAL GNAO1 GNAQ GNAS GNAT1 GNAT2 GNAT3 GNAZ GNB1 GNB1L GNB2 GNB3 GNB4 GNB5 GNE GNG10 GNG12 RACK1

Column: DataSheet3.pdf-147-GNG12-AS1
Genes (44): GNG13 GNG2 GNG3 GNG4 GNG5 GNG7 GNG8 GNGT2 GNL1 GNL2 GNL3 GNL3L GNLY GNMT GNPAT GNPDA1 GNPNAT1 GNPTAB GNPTG GNRH1 GNRH2 GNRHR GNS GOLGA1 GOLGA3 GOLGA4 GOLGA5 GOLGA6A GOLGA6B GOLGA6D GOLGA6L1 GOLGA6L2 GOLGA6L7 GOLGA7 GOLGA8A GOLGA8B GOLGA8F GOLGA8M GOLGA8R GOLGB1 GOLIM4 GOLM1 GOLPH3 GOLPH3L

Column: DataSheet3.pdf-148-GOLSYN
Genes (46): GOLT1A GOLT1B GON4L GOPC GORAB GORASP1 GORASP2 GOSR1 GOSR2 GOT1 GOT1L1 GOT2 GP1BA GP2 GP5 GP6 GP9 GPA33 GPAA1 GPAM GPAT2 GPATCH1 GPATCH11 GPATCH2 GPATCH2L GPATCH3 GPATCH4 GPATCH8 GPBAR1 GPBP1 GPBP1L1 GPC1 GPC2 GPC3 GPC4 GPC5 GPC6 GPCPD1 GPD1 GPD1L GPD2 GPER1 GPHA2 GPHB5 GPHN GPI

Column: DataSheet3.pdf-149-GPIHBP1
Genes (47): ADGRA1 ADGRA2 ADGRA3 ADGRD1 ADGRD2 ADGRF1 ADGRF3 ADGRF4 ADGRF5 ADGRG4 ADGRG5 ADGRG6 ADGRG7 CMKLR2 FFAR4 GPKOW GPLD1 GPM6A GPM6B GPN1 GPN2 GPN3 GPNMB GPR107 GPR108 GPR119 GPR12 GPR132 GPR135 GPR137 GPR137B GPR137C GPR139 GPR141 GPR142 GPR143 GPR146 GPR148 GPR149 GPR15 GPR150 GPR152 GPR153 GPR155 GPR156 GPR157 HCAR2

Column: DataSheet3.pdf-150-GPR158
Genes (49): ACKR5 ADGRG1 ADGRG2 C5AR2 GPR160 GPR161 GPR162 GPR17 GPR173 GPR176 GPR179 GPR18 GPR180 GPR183 GPR19 GPR20 GPR21 GPR25 GPR26 GPR27 GPR3 GPR31 GPR33 GPR34 GPR35 GPR37 GPR37L1 GPR39 GPR4 GPR45 GPR50 GPR52 GPR55 GPR6 GPR61 GPR62 GPR63 GPR65 GPR68 GPR75 GPR75-ASB3 GPR78 GPR83 GPR84 GPR85 HCAR1 PTGDR2 SLC52A1 WLS

Column: DataSheet3.pdf-151-GPR87
Genes (49): ADGRV1 GPHRA GPHRB GPR88 GPRASP1 GPRASP2 GPRC5A GPRC5B GPRC5C GPRC5D GPRC6A GPRIN1 GPRIN2 GPRIN3 GPS1 GPS2 GPSM1 GPSM2 GPSM3 GPT GPT2 GPX1 GPX2 GPX3 GPX4 GPX5 GPX6 GPX7 GPX8 GRAMD1A GRAMD1B GRAMD1C GRAMD2A GRAMD2B GRAMD4 GRAP2 GRB10 GRB14 GRB2 GRB7 GREB1 GREB1L GREM1 GREM2 GRHL1 GRHL2 GRHL3 GRIA1 TAMALIN

Column: DataSheet3.pdf-152-GRIA2
Genes (42): ARHGAP35 FAM110D GRIA3 GRIA4 GRID1 GRID2 GRID2IP GRIFIN GRIK1 GRIK2 GRIK3 GRIK4 GRIK5 GRIN1 GRIN2A GRIN2B GRIN2C GRIN2D GRIN3A GRIN3B GRINA GRIP1 GRIP2 GRIPAP1 GRK1 GRK4 GRK5 GRK6 GRK7 GRM1 GRM2 GRM3 GRM4 GRM5 GRM6 GRM7 GRM8 GRN GRP GRPEL1 GRPEL2 GRPR

Column: DataSheet3.pdf-153-Unnamed_0
Genes (45): GRTP1 GRWD1 GRXCR1 GSAP GSC GSC2 GSDMA GSDMB GSDMD GSG1 GSG1L GSG1L2 GSK3A GSK3B GSN GSPT1 GSPT2 GSR GSS GSTA1 GSTA3 GSTA4 GSTA5 GSTCD GSTM2 GSTM4 GSTM5 GSTO1 GSTO2 GSTP1 GSTT1 GSTZ1 GSX1 GSX2 GTF2A1 GTF2A1L GTF2A2 GTF2B GTF2E1 GTF2E2 GTF2F1 GTF2F2 GTF2H1 QTMAN TMEM225B

Column: DataSheet3.pdf-154-GTF2H2C
Genes (37): GTF2H2C_2 GTF2H3 GTF2H4 GTF2H5 GTF2I GTF2IRD1 GTF3A GTF3C1 GTF3C2 GTF3C3 GTF3C4 GTF3C5 GTF3C6 GTPBP1 GTPBP10 GTPBP2 GTPBP3 GTPBP4 GTPBP8 GTSF1 GTSF1L GUCA1A GUCA1C GUCA2A GUCA2B GUCY1A1 GUCY1A2 GUCY1B1 GUCY2C GUCY2D GUCY2F GUF1 GUK1 GULP1 GUSB GXYLT1 MTG2

Column: DataSheet3.pdf-155-GXYLT2
Genes (45): GYG1 GYG2 GYPA GYPB GYPC GYPE GYS1 GYS2 GZF1 GZMA GZMB GZMH GZMK GZMM H1-0 H1-10 H1-8 H2AJ H2AX H2AZ1 H2AZ2 H2BW1 H2BW2 H3-3A H3-3B H6PD HAAO HABP2 HABP4 HACD1 HACD3 HACD4 HACE1 HACL1 HADH HADHA HADHB HAGH HAGHL HAL HAMP HAND1 LARGE2 MACROH2A1 MACROH2A2

Column: DataSheet3.pdf-156-HAND2
Genes (39): HAO1 HAP1 HAPLN1 HAPLN2 HAPLN3 HAPLN4 HARBI1 HARS1 HARS2 HAS1 HAS2 HAS3 HAT1 HAUS1 HAUS2 HAUS3 HAUS4 HAUS6 HAUS7 HAUS8 HAVCR1 HAVCR2 HAX1 HBA1 HBB HBD HBE1 HBEGF HBG1 HBG2 HBM HBP1 HBQ1 HBS1L HCAR2 HCCS HCFC1 HCFC1R1 LAMTOR5

Column: DataSheet3.pdf-157-HCG23
Genes (40): DNAAF5 HCK HCLS1 HCN1 HCN2 HCN3 HCN4 HCRT HCRTR1 HCRTR2 HCST HDAC1 HDAC10 HDAC11 HDAC2 HDAC3 HDAC4 HDAC5 HDAC6 HDAC7 HDAC8 HDAC9 HDC HDDC2 HDDC3 HDGF HDGFL1 HDGFL3 HDHD2 HDHD3 HDLBP HDX HEATR1 HEATR3 HEATR4 HEATR5A HEATR5B HEATR6 MROH1 PUDP

Column: DataSheet3.pdf-158-HEBP1
Genes (46): HEBP2 HECA HECTD1 HECTD2 HECTD3 HECTD4 HECW1 HECW2 HEG1 HELB HELLS HELQ HELT HELZ HELZ2 HEMGN HEMK1 HENMT1 HEPACAM HEPACAM2 HEPH HEPHL1 HERC1 HERC2 HERC3 HERC4 HERC5 HERC6 HERPUD1 HERPUD2 HES1 HES2 HES3 HES4 HES5 HES6 HES7 HESX1 HEXA HEXB HEXD HEXIM1 HEXIM2 HEY1 HEY2 HEYL

Column: DataSheet3.pdf-159-Unnamed_0
Genes (44): H1-1 H1-2 H1-3 H1-4 H1-5 HFM1 HGD HGFAC HGS HGSNAT HHAT HHATL HHEX HHIP HHIPL1 HHIPL2 HHLA1 HHLA2 HIBADH HIBCH HIC1 HIC2 HID1 HIF1A HIF1AN HIF3A HIGD1A HIGD1B HINFP HINT1 HINT2 HINT3 HIP1 HIP1R HIPK1 HIPK2 HIPK3 HIPK4 HIRA HIRIP3 HJV PPIP5K1 SLC71A1 SLC71A2

Column: DataSheet3.pdf-160-HIST1H2AA
Genes (48): H2AC11 H2AC13 H2AC14 H2AC17 H2AC20 H2AC21 H2AC25 H2AC6 H2AC7 H2AC8 H2BC12 H2BC13 H2BC15 H2BC18 H2BC21 H2BC26 H2BC5 H2BC9 H3-4 H3C11 H3C12 H3C2 H3C4 H3C6 H4C1 H4C11 H4C12 H4C13 H4C16 H4C2 H4C5 H4C6 H4C7 H4C8 HIVEP1 HIVEP2 HIVEP3 HJURP HK1 HK2 HK3 HKDC1 HLA-A HLA-B HLA-C HLA-DMA HLA-DMB ZNF875

Column: DataSheet3.pdf-161-HLA-DOA
Genes (40): CTCFL HFE HLA-DOB HLA-DPA1 HLA-DPB1 HLA-DQA1 HLA-DQA2 HLA-DQB1 HLA-DQB2 HLA-DRA HLA-DRB1 HLA-DRB5 HLA-E HLA-F HLA-G HLCS HLF HLTF HLX HM13 HMBOX1 HMBS HMCES HMCN1 HMCN2 HMG20A HMG20B HMGA1 HMGA2 HMGB1 HMGB2 HMGB3 HMGB4 HMGCL HMGCLL1 HMGCR HMGCS1 HMGN1 HMGN2 HMGN3

Column: DataSheet3.pdf-162-HMGN4
Genes (41): ARHGAP45 HMGN5 HMGXB3 HMGXB4 HMHB1 HMMR HMOX1 HMOX2 HMSD HMX2 HMX3 HNF1A HNF1B HNF4A HNF4G HNMT HNRNPA0 HNRNPA1 HNRNPA1L2 HNRNPA2B1 HNRNPA3 HNRNPAB HNRNPC HNRNPCL2 HNRNPD HNRNPF HNRNPH1 HNRNPH2 HNRNPH3 HNRNPK HNRNPL HNRNPLL HNRNPM HNRNPR HNRNPU HNRNPUL1 HNRNPUL2 HOGA1 HOMER1 JPT1 NSG2
